Paper: PMC6260895
Source: Rummagene, which extracts columns of genes from supplementary tables. Genes are given as human symbols even where the study used another organism, and not in the table's order.

Column: 40104_2018_299_MOESM1_ESM.xlsx-Table_S3-Table_S3_Information_of_synonymous_mutations_in_pig_mitogenomes
Caption: In total, **1**  Table S1. Detail information of used pigs. Table S2. PCR primers used for amplification of pig mitogenomes. Table S3. Information of synonymous mutations in pig mitogenomes. (XLSX 89 kb)
Genes (12): MT-ATP6, MT-ATP8, MT-CO1, MT-CO2, MT-CO3, MT-ND1, MT-ND2, MT-ND3, MT-ND4, MT-ND4L, MT-ND5, MT-ND6
